Paper: PMC6090611
Source: Rummagene, which extracts columns of genes from supplementary tables. Genes are given as human symbols even where the study used another organism, and not in the table's order.

Column: 12943_2018_865_MOESM6_ESM.docx-0-Gene_symbol_or_miRNA
Caption: by the total reads of sgRNAs and sgRNA diversity, as listed in Additional file **6**  Table S4. Candidate genesmiRNAs with sgRNA sequence, total reads and diversity. (DOCX 13 kb)
Genes (20): LYZ, FOS, SOCS6, TCF12, TP53, KCMF1, PKM, PPP1CB, ZFP36, HIF1A, PCID2, USP17L11, ZNF12, NR3C1, OR4F17, ACYP1, DRD1, DBP, RIPK4, ADAMDEC1

Column: 12943_2018_865_MOESM9_ESM.docx-0-Gene_symbols
Caption: resistance. The KEGG pathway analysis of candidate genes has been listed in Additional file **9**  Table S6. KEGG pathway analysis of candidate genes. (DOCX 14 kb)
Genes (9): ACYP1, DRD1, DBP, SOCS6, TP53, TCF12, NR3C1, ZNF12, ZFP36
